Gene lists read by software from the paper's tables and supplementary files (Rummagene). Names were converted to human gene symbols, whatever the organism studied; row order is not kept.

Genes (17): CCL2, CXCR4, EPO, FLT1, FPR1, FPR2, FPR3, HPRT1, IL6, KDR, MMP2, MMP9, PGF, PRKG1, SERPINE1, TBP, VEGFA
Column: 109_2019_Article_1794.nxml--Gene
Caption: to cDNA, and gene expression was analyzed by quantitative PCR (qPCR), as previously described [**2**]  List of primer-pairsCCL2CXCR4EPOFPR1FPR2FPR3HPRTIL1βIL6MMP2MMP9PKG1PLGFPAI-1TBPTGFαTGFβuPAuPARVEGFVEGFR1VEGFR2

Paper: PMC6713680
